Paper: PMC4907485
Source: Rummagene, which extracts columns of genes from supplementary tables. Genes are given as human symbols even where the study used another organism, and not in the table's order.

Column: pone.0156659.s004.docx-0-Genes
Caption: which had been reported in hereditary cancer syndromes associated germline mutations in published literatures (**S1 Table**)  Pathogenic mutations found in patients’ tumors by NGS and their nucleotide changes associated with germline mutations reported from literatures.(DOCX)  Click here for additional data file
Genes (13): SMAD4, EPCAM, BMPR1A, APC, PTEN, MSH2, BRCA2, MLH1, CDH1, BRCA1, MSH6, MUTYH, PMS2

Column: pone.0156659.s005.docx-0-Unnamed_0
Caption: MLH1, MSH2, PMS2, MUYTH, PTEN, SMAD4, and STK11 were slightly higher in Group B (**S2 Table**)  Multigene Mutation Profiling by NGS.N = the number of patients.(DOCX)  Click here for additional data file
Genes (13): EPCAM, BRCA1, SMAD4, CDH1, BMPR1A, PTEN, STK11, APC, MSH6, PMS2, MLH1, BRCA2, MSH2
